Source: Rummagene, which extracts columns of genes from supplementary tables. Genes are given as human symbols even where the study used another organism, and not in the table's order.

Genes (9): GAPDH MMP1 MMP3 MMP9 TIMP3 TIMP4 WNT2B WNT3 WNT5A
Column: 41598_2024_Article_51243.nxml--Indicator
Caption: milk at room temperature for 90 min. Primary antibodies such as Calponin, TIMP3, TIMP4, SM**2**  Antibodies used in the study are shownCalponinTIMP3TIMP4SM22αα-SMAMMP1MMP3MMP9WNT2BWNT3WNT5AGAPDHHRP goat anti-mouse IgGHRP goat anti-rabbit IgG

Paper: PMC10766994
